Source: Rummagene, which extracts columns of genes from supplementary tables. Genes are given as human symbols even where the study used another organism, and not in the table's order.

Genes (6): C2 C3 C4A C6 C7 C9
Column: bmjopen-2015-009052.nxml--Case_number
Caption: the present study. A ‘case’ is a hospital admission of an ethnic minority patient. **Table 1**  Patient characteristics and additional qualitative data per caseC1C2C3C4C6C7C8C9C5, C10–C20

Paper: PMC4838722
